Paper: PMC12567124
Source: Rummagene, which extracts columns of genes from supplementary tables. Genes are given as human symbols even where the study used another organism, and not in the table's order.

Column: pharmaceuticals-18-01479.nxml-Table_2-Unnamed_1
Genes (6): CYP1A2, CYP2C19, CYP2C9, CYP2D6, CYP2E1, CYP3A4
